Paper: PMC11622564
Source: Rummagene, which extracts columns of genes from supplementary tables. Genes are given as human symbols even where the study used another organism, and not in the table's order.

Column: 13059_2024_3435_MOESM2_ESM.xlsx-Table_S2-Table_S2_Differentially_expressed_genes_identified_from_subclustering_InSituType-assigned_T_cells_and_mononucleic_phagocytes
Genes (230): CD36, PSAP, PTPRC, CXCL9, SOD2, EZH2, DUSP1, ITM2A, LGALS9, IDO1, RGS2, CSF1R, S100A4, LUM, S100A6, PTPRCAP, EOMES, CD8A, CD2, C1QC, EIF5A, IFNGR1, MYH11, YBX3, CD3D, CCL3, CSF3R, CIITA, ITK, IFNGR2, COL6A2, IL2RB, PTGES3, DNMT1, TLR2, FCGR3A, ANXA2, CSK, SERPINA1, UBE2C, HSP90B1, MMP9, CALM3, S100A10, TPM2, GPNMB, RAC1, BIRC5, CCL18, CD68, JCHAIN, CXCL16, CALD1, PCNA, TUBB4B, RBPJ, IFITM1, SLC40A1, DUSP4, GPR183, RGS5, RPL32, HLA-DPA1, FABP5, CD37, HLA-E, CCL3L3, TNFRSF12A, LGALS3, CHEK1, FN1, ARHGDIB, FCGBP, CCL2, DUSP2, HLA-DQB1, IL7R, CD55, S100A9, C1QA, ZFP36, CD52, RPL21, AZU1, TYK2, ITGAX, CD14, RAC2, CD74, LAG3, NKG7, CD44, CD53, KLRK1, GPX1, SAT1, CASP3, MZT2A, COL9A2, ITGB2, HSPA1A, GLUL, GZMA, GNLY, CD163, GADD45B, TNFRSF9, IL4R, FOS, BCL2L1, HLA-DRB1, SELL, SPP1, ICAM1, GSTP1, HSP90AB1, IRF4, CD69, CTSW, CALM2, BGN, LAMP2, GZMK, MAPK14, TXK, CD24, TAGLN, C11orf96, NCR1, CDKN3, CSF2RA, VIM, STAT4, HLA-B, CD63, RGS1, XBP1, FYB1, LTB, HLA-DQA1, CD81, TUBB, CCL19, KLRB1, GAS6, COL1A1, IGFBP7, MZB1, CD27, VCAN, GPX3, HLA-A, LTBR, IL6ST, ACTA2, TYROBP, CD59, TOP2A, MS4A4A, CCL4L2, OLR1, IL13RA1, CAV1, C1QB, HLA-DRB5, ETS1, CRIP1, CCL21, CLEC7A, CST7, TGFBR1, CXCL10, S100A8, HLA-DRA, H2AZ1, IFITM3, ITGA1, DCN, RPL37, GZMB, MT2A, HLA-C, STAT1, PECAM1, FCER1G, PRF1, HSP90AA1, TIMP1, RPL34, STMN1, COL3A1, ST6GAL1, JUNB, CD9, THBS1, H4C3, STAT3, IL2RG, MYL9, TYMS, MKI67, FYN, CCL5, HIF1A, CXCR4, CTNNB1, HLA-DPB1, ITGAL, TPM1, CLEC4E, FPR1, CENPF, COL4A2, LYZ, IL32, LAIR1, MIF, SELENOP, BTG1, SRGN, MGP, COTL1, HMGB2, RPL22, FGR, SQSTM1, CCL4, NPPC, B2M, COL1A2

Column: 13059_2024_3435_MOESM2_ESM.xlsx-Table_S6-Table_S6_Differential_gene_expression_of_primary_ccRCC_tumor_and_stroma_samples_between_cohorts; 13059_2024_3435_MOESM2_ESM.xlsx-Table_S7-Unnamed_8; 13059_2024_3435_MOESM2_ESM.xlsx-Table_S8-Unnamed_8; 13059_2024_3435_MOESM2_ESM.xlsx-Table_S9-Unnamed_8; 13059_2024_3435_MOESM2_ESM.xlsx-Table_S10-Unnamed_8; and 1 more
Genes (947): CCR10, CD83, TUBB4B, LIFR, CASP8, CLCF1, PLAC8, COL9A2, ADGRL4, OXER1, ATG10, PTGES2, HDAC5, FZD6, NLRC5, SCGB3A1, EFNA5, PDCD1LG2, OSM, EPHA7, IL2RG, ACKR3, CSF3R, PGR, TGFBR1, SIGIRR, RYK, HPGDS, S100A4, ITGB4, ACVR1, OLR1, IL6R, CSHL1, APP, OLFM4, CCL23, KRT19, MMP14, CD79A, NANOG, CXCR4, CALD1, SMAD2, CYSTM1, IL1RN, CX3CL1, VPREB3, AXL, PTGES, INHBB, RGS5, NOTCH3, CLEC12A, ETV5, TNFRSF13B, BTG1, CD8B, IL34, PPBP, ITGA5, LEFTY1, VCAM1, CYP19A1, IL23A, VEGFC, BBLN, FCGBP, GNLY, TGFB2, FGF13, INSR, NR1H3, CUZD1, ENTPD1, PTGES3, IL13RA1, STAT5A, IGFBP6, WNT2, HGF, RXRB, IRF4, DLL1, EPHB2, KLRK1, PTK6, BIRC5, FLT3LG, SREBF1, CRIP1, ICAM1, ITGB8, RXRA, C11orf96, ADGRA2, TNFRSF10B, PTGS1, BGN, SLC40A1, GSTP1, HLA-DRA, IL17RE, CEACAM6, RSPO1, LAG3, TSC22D1, KRT6B, HBB, WNT7B, NLRP1, ARHGDIB, TM4SF1, RBPJ, HDAC1, COL27A1, WNT5A, AHR, CD68, PTPRCAP, NGFR, AR, FZD5, RGS2, COL17A1, ACTA2, CXCR2, ITGB6, ITGA9, ENG, NFKB1, NLRP2, AREG, DNTT, G6PD, CMKLR1, HSPA1A, MIF, FZD1, FGF12, KRT16, IL17RB, IFI27, CLDN4, CLOCK, MRC1, CD37, IGF1R, NOD2, COL8A1, TOP2A, SOX9, FZD3, CCL8, LPAR5, TNFRSF1B, COL6A3, SRGN, CCL4, CD44, ADGRG5, HLA-C, CD80, GZMB, TNFSF13B, TNFSF4, MAPK14, COL18A1, TNFRSF9, STAT5B, ITGB5, CD163, INHBA, PTGIS, NRIP3, GZMH, RAMP3, QRFPR, TYK2, CCL3, DDR2, CCL4L2, PRSS2, NLRP3, CRP, REG1A, KLF2, HMGB2, ITGA2, ICOSLG, EZR, IER3, JUNB, IL18R1, ACVR2A, CELSR2, LIF, CSF2RA, TLR7, CXCL10, S100B, CHEK1, IFNA1, APOA1, STAT6, TNFSF18, IFNG, CXCL2, STMN1, PDGFRA, CLEC4A, KRT80, CAMP, CD164, CD40LG, COL6A1, KRT86, IL1RAP, HLA-DRB5, ADGRE5, PROKR1, SERPINA3, CD2, TNFRSF21, KLK3, AZU1, IDO1, CXCL14, TNFRSF14, KRT8, GC, LAIR1, ABL2, SAA1, PECAM1, OAS3, ICAM2, CDH1, NPR2, PCNA, RAC1, RUNX3, COL5A1, IRF3, ADGRF4, KRT10, ETS1, COL9A1, B2M, KRT13, LAMP2, SEC23A, PROK2, CXCL6, GZMA, IL1A, TSHZ2, HLA-DQB1, ADGRG6, VSIR, RARA, TNFRSF1A, S100A10, ST6GALNAC3, VEGFB, CSF2RB, SNAI1, TYMS, CPB1, H4C3, RAC2, TNFAIP6, LY75, THBS2, ANGPT2, PIGR, NFKBIA, MZB1, MET, ANXA4, P2RX5, ITGB1, ACE2, CASR, CLEC2B, IL6, ITM2A, PDGFB, LEFTY2, CSK, COL5A3, EZH2, FFAR2, OSMR, FYN, NPPB, C1QA, TIMP1, FAS, DCN, MGP, IFNAR1, ITGA6, RPL22, GPX1, PTGDR2, RARRES2, ANXA2, NPR3, MT2A, CD48, SRC, CXCL12, TAP1, FFAR4, IL16, COL5A2, PTGS2, CD33, CLEC5A, GCG, IGFBP5, ADGRB3, C1QC, TPM1, IL1R1, COL15A1, AKT1, CLU, UBE2C, STAT4, MS4A4A, TLR1, CHGA, BMP2, DPP4, PPARA, GDF10, IL33R, FGG, FGFR2, CD47, CXCL16, GATA3, BCL2L1, LGALS3, TPSB2, ITGAV, FOXP3, CD84, IFITM3, CCL28, ERBB2, OASL, IGFBP3, ACE, DUSP6, CSF1, PDCD1, HLA-DQA1, ADGRG3, IL12RB2, TNFRSF10D, EIF5A, HIF1A, TLR8, SPOCK2, LTF, KRT24, MYL9, CD36, CCR5, IL12B, RPL34, CTNNB1, CXCL5, RELA, IL18, ADGRB2, IL11RA, LMNA, ANGPT4, CLEC10A, TIGIT, XCL1, NR1H4, WNT5B, WNT2B, TYROBP, RAMP1, IL22RA1, CDH11, ATG12, EPHB6, ACKR4, HLA-A, PSAP, CENPF, CXCL3, MAF, LGALS1, ADGRL2, SERPINA1, ANGPT1, SELENOP, PRF1, CELSR1, ADIRF, VHL, KRT18, RPL37, LAMP3, IL2, ADGRG2, MMP12, RSPO2, ACKR1, ANXA1, HLA-DRB1, MMP7, IL3RA, SEC61G, MAPK13, TP53, CLEC2D, GPNMB, RSPO3, TNFSF9, CDKN1A, FGF2, NDRG1, TWIST2, HMGN2, NRXN1, APOD, TNFSF15, FFAR3, IFNB1, EPHB4, LTB, CD14, MMP2, GPER1, DNMT3A, CCL26, CST7, ADIPOQ, MZT2A, GDF9, WIF1, VEGFA, HTT, COTL1, HCAR2, FPR1, DHRS2, CD70, GPR183, TNFSF10, ITGAE, GDNF, CEACAM1, HCST, SOD2, CTLA4, MAP1LC3B, DDC, COL21A1, CAV1, NRG4, EPHB3, BMX, KRT1, RGS1, SFN, BMPR1A, RPL32, TAGLN, CRYAB, PTPRC, CCL13, IFNAR2, TNFRSF11B, MMP16, RGCC, HDAC4, CLEC14A, PARP1, MMP8, MAML2, CHEK2, RNF43, CD9, RAD51, BMP1, GPBAR1, RARG, BCL2, IL12RB1, ATG5, MERTK, CALM2, FASN, BMP3, MYC, CD5L, CD274, IL15RA, TAP2, DUSP5, LYZ, MS4A1, EFNB2, CFLAR, VIM, SQSTM1, CD24, CD4, THBS1, ITGAX, IL20RA, CLEC4D, PNOC, ADGRG1, IL17A, EPHA4, FOXF1, CALM3, ADGRD1, KITLG, MARCO, FABP5, YBX3, CIDEA, BEST1, MSMB, GDF6, BST2, CCND1, CCL20, FGR, GZMK, APOB, TNFSF12, NTRK2, DNMT1, MST1R, MPO, TNFSF14, CCR1, CD58, SPP1, SYK, HLA-E, TNFSF8, ITGA1, IFIT1, CALM1, TXK, TWIST1, BMP7, DUSP1, CXCR6, RARB, CCL3L3, OAS1, LDLR, ACVR1B, TNFRSF18, COL4A2, KRT6A, COL4A5, IL10, FGFR3, RARRES1, EGF, CD86, CSF3, ICAM3, IGF2R, ADGRE2, TIE1, ROR1, TNFRSF17, CTSG, GLUL, IL11, MMP10, ADGRA3, EOMES, DDR1, CD28, ADORA2A, HSD3B2, LCN2, TLR5, PDGFD, TPM2, EPCAM, CD3E, CXCR5, FASLG, IL36G, IFNL2, CD55, CNTFR, SELPLG, NOTCH1, KRT14, PF4, IL2RB, EPOR, IL20, TFEB, COL3A1, SOX4, JAK2, MMP9, NLRC4, S100A2, GADD45B, SPARCL1, LUM, CD40, GDF15, JCHAIN, NCR1, FGF9, CD300A, EFNA4, IL10RB, HSPA1B, SPRY4, CTSW, MKI67, S100A6, AZGP1, CCL15, CD63, CXCL8, ITGAM, SOX2, DUSP2, HILPDA, ITGA3, SOSTDC1, KRT7, STAT3, CXCR3, FCGR3A, IAPP, BMP6, PSCA, ADGRF1, IL33, TLR3, HDAC11, SPRY2, FZD8, CCRL2, RPL21, ACVRL1, DUSP4, KRT4, TOX, CD38, CD3G, INHA, CPA3, LGALS9, DST, BAG3, SCG5, ATR, S100A8, KRT5, ESR1, AQP3, ETV4, TUBB, WNT9A, NRXN3, YES1, BAX, HLA-DPB1, TACSTD2, FYB1, ADM2, FGFR1, PTHLH, PTK2, HAVCR2, AHI1, UCP1, CHI3L1, ZFP36, EFNA1, EPHA3, CCR2, EFNB3, IL7R, STAT1, KRT15, IL2RA, PHLDA2, CD52, CCL7, NPR1, ABL1, IFNL3, KLRB1, COL16A1, ITGAL, WNT11, POU5F1, IL15, ADGRE1, CCL11, ITK, IL1B, CD74, VTN, SUCNR1, IGF1, RPS4Y1, PLA2R1, KDR, SPINK1, TNFRSF10A, IFNGR1, CD27, SNAI2, ACTG2, B3GNT7, KRT23, NOSIP, CCL2, ST6GAL1, GPX3, VCAN, BECN1, COL14A1, SMO, ATF3, EMP3, ITGB2, NR1H2, HCK, MYH11, S100A9, IL17RA, MX1, CLEC1A, MXRA8, BST1, CLEC7A, HSP90AA1, FCRLA, XBP1, TNFRSF4, SLPI, HBA1, UPK3A, TPSAB1, ATM, CD209, COL11A1, LYN, VEGFD, ADGRV1, KRAS, DMBT1, IGFBP7, MMP19, IL32, WNT3, ALCAM, H2AZ1, EGFR, GDF3, CXCL9, CD53, HSPB1, FLT1, BMP4, CD3D, CCL19, TGFBR2, IL4R, CD34, PTGDS, HSP90B1, INS, ESAM, TGFB3, BATF3, GSN, SMARCB1, CD59, LY6D, TLR4, PDGFA, CXCR1, CXCL1, KRT17, IFNGR2, C5AR2, IFIH1, PPARG, CCR7, KRT6C, CLEC4E, ELANE, WNT7A, CFD, ADGRF3, GAS6, HCAR3, COL9A3, IL24, CX3CR1, SMAD4, TNFRSF11A, CCL5, CIITA, MECOM, TBX21, COL1A1, CD276, GLUD1, CDH5, MRC2, RORA, AGR2, PDGFC, TLR2, LTBR, IL12A, NR3C1, EPHA2, TNFRSF12A, CYP1B1, SLC2A1, SST, COL6A2, FZD4, MTOR, COL4A1, ANGPTL1, CSF2, EFNB1, PDGFRB, MMP1, SERPINH1, CASP3, HLA-B, IL27RA, CXCL17, KIT, WNT10B, IL6ST, ARTN, BMP5, FOS, SMAD3, IL17D, JAG1, CD8A, FZD7, RAMP2, DDIT3, FGF18, BRCA1, SERPINB5, TTR, ADGRF5, HLA-DPA1, IL10RA, TGFB1, CALB1, JAK1, G6PC2, XCL2, SELL, FGF1, OAS2, CD19, PTTG1, FGF7, BMPR2, TNFRSF19, LEP, SAT1, ERBB3, C1QB, SOD1, CD69, TNF, RB1, KRT20, S100P, ADGRL1, FABP4, FCER1G, NOTCH2, ICOS, HSD17B2, SAA2, CCL21, SLC2A4, NRG1, IL1R2, CDKN3, RIGI, COL12A1, CD81, FKBP11, HDAC3, P2RY12, TCL1A, FES, ARG1, TSLP, NKG7, VWF, CSF1R, PPARD, IL17B, MT1X, CCL18, BTK, OXGR1, BID, RELT, COL1A2, TEK, FN1, MMP3, IFITM1, ARF1, JUN, NPPC, IGF2, LGALS3BP, PGF, HSP90AB1, IL7
